Paper: PMC13750751
Gene lists read by software from the paper's tables and supplementary files (Rummagene). Names were converted to human gene symbols, whatever the organism studied; row order is not kept.

Column: Table2.xlsx-uniCox_candidates-gene
Genes (231): GHR, HMOX1, C1S, KIF23, MEN1, MAP3K4, PGK1, XRCC5, IVD, SMARCA4, VEGFA, RPLP0, SMAD2, RPL18, OGG1, ERCC3, LBR, BSG, HMBS, PSMD6, IMPDH2, PRMT1, CDK4, XRCC2, ZRSR2, PRKDC, AR, HOXB7, MFN1, TKT, DTYMK, STX1A, PRDX1, VPS45, MTHFR, AOX1, PON1, SRP72, EWSR1, SLC2A1, TBP, CPS1, DAXX, ELAVL1, RAN, TOP2A, POLRMT, SULT2A1, GPLD1, CD7, NQO1, MBD1, CDKN2B, MSH2, PPARG, IMMT, CD24, NEDD8, LCAT, ALAS1, PTK7, ZIC2, MSH6, EZH2, FABP4, VDAC1, PPAT, GNAS, CREB1, ANGPT2, LRPPRC, MPV17, DKC1, RBBP8, RGN, CLTC, NCOA6, TAT, XRCC4, ADA, GSK3B, SCARB1, PRKCD, TOP3A, BAK1, E2F1, EHMT2, HSPA4, MARCKSL1, DDX11, TXNRD1, HDAC2, SERPINE1, FCGR2B, TYMS, CDKN3, TNFRSF11B, MARCKS, G6PD, BIRC5, SEC14L2, CDKN2A, SRC, HDAC1, HSPE1, TAGLN2, LOX, GAST, CYP3A4, ALDH2, MMP9, MYCN, FANCA, GART, TRIM21, SPP1, PCBP2, BARD1, GAPDH, PRMT2, EPO, CCNB1, BMI1, RAD51, BLM, DNM1L, BMPR1A, RHOA, SELP, RRM1, RBP4, TEK, GPX4, PCNA, CD58, TARDBP, CDK5, SSB, BHMT, YY1, UNG, TFRC, CHD4, GMPS, GSR, RBM8A, NRF1, ODC1, UGT2B15, TCOF1, GM2A, RPS6, GPT, BRCA1, HEXB, MAPK3, XRCC6, USP1, HPX, PLOD1, UBE2D2, RPL11, ANXA2, PSMA7, FKBP1A, FEN1, SLCO2A1, ABCC1, KRIT1, HSPD1, XPO1, BAX, GLB1, ACP1, RAC1, DCK, MLH1, PLK1, NRAS, ANXA5, EXOSC10, TXN, CCNA2, SERPINF2, HRAS, CYB5R3, LGALS3, MAPT, ADH1B, SERPING1, FBL, CYP2C9, FZD6, TUBA4A, PGD, RAD21, PGF, TUBB, PCYT1A, SERPINC1, PSPH, ERCC2, GSS, FOXO1, CASP8, FANCL, GLS, DVL3, UMPS, AURKA, RPA2, SSBP1, IGFBP3, DNMT1, CXCL5, ATIC, POLD1, IRAK1, TALDO1, VHL, APEX1, RAD54L, CDK2, ESR1, ACD, BMP2, DVL1, TOPBP1, SORD, TCF3, TGFB1

Column: Table1.xlsx-Table_S1_DE-FAMGs-gene
Genes (974): IL18BP, GCH1, PARP2, HDAC2, TUBA4A, PPARGC1A, TYK2, UROC1, AGTRAP, CYP3A4, SPRTN, CXCL5, ACD, STAT5A, CS, MAT1A, HBB, PABPN1, FASN, MIB1, CD47, CASP3, NPM1, PAK4, CD4, MT-ND1, AOX1, SLC46A3, MGME1, UBE2T, RPL35, CLSPN, HSP90AB1, SSBP1, RAD9A, PDX1, H2BC21, EGLN2, UIMC1, ABCG1, EDNRB, MT-ND5, GJA1, PIK3CB, TSR2, CFI, GPX4, IL2RG, MARCKS, CCNA2, GPT2, MT-ND3, RAD17, TMPO, LDLR, GPX8, MEN1, ERBB3, SLCO1B1, LCAT, JAG1, RPS10, AK1, MLH1, OGG1, TFB2M, MR1, SFXN4, CYB5R1, SLC19A3, RNF8, TRIM26, VPS4A, UBA1, PRKCD, PLAU, EPO, H2AX, BCL2L2, CYB5B, APRT, SETD2, FTCD, HSPA8, MBL2, PPAT, LYN, NCOA6, ABCC4, CYP1A1, F2, USP1, RFWD3, SERPINF2, GSK3B, NBN, AMMECR1, EHMT2, SLC17A5, GPI, IMPDH2, PRKAA2, PPP1R12C, UGT2B17, PLAT, SQLE, RNASEH1, NSMCE1, KIF7, MT-ND6, C1S, LIG3, TAGLN2, AARS2, FCGR2A, TFR2, EPHX1, ABCG8, MT-ATP6, CXCL9, UGT2B7, GLB1, AMBP, STAT6, RUNX1, PFKM, P4HA2, APOA1, MUS81, PON1, BMPR1A, MSH6, CYB5R5, MFF, HNRNPK, FCGR3A, XRCC3, NSD2, PPCDC, PCNA, RPL27, MEX3C, RMI2, MT-ND4, TMEM126A, MDC1, ADA, UROS, GLS, ZNF354A, TMEM14C, ETFDH, HLA-A, PECAM1, EME1, PCBP1, CELSR1, APOB, BCS1L, NAT1, ALB, GABBR2, TUBB, MECP2, FCGR2B, CCNL2, HAVCR1, PM20D2, ABCB10, TWNK, POLM, GART, ITGAE, CP, FANCE, PLK1, WDR48, LIG1, XK, FANCA, MRC1, RPL19, CDK2, TCF3, PIF1, HSPE1, MTR, PUS1, CENPS, THBS1, NAMPT, POLG2, ZBTB7A, SEC23B, ACAD9, FOLR1, F9, ESR1, SEC14L2, ZKSCAN5, DHODH, ABCC1, THY1, CFL1, ZIC2, PSPH, XRCC6, ISCU, SLC22A12, CDC42, GM2A, PDK1, HYLS1, RPS20, RPL18, ARNT, NRAS, SPP1, PTGS2, CREB1, AMBRA1, NAT2, ITGB1, GLDC, ACVRL1, SLC37A1, ANXA2, CETP, GLO1, IKBKG, PPP1R12A, RGN, RPS29, PDCD1, DNAJC21, CXCL12, FANCL, MECOM, ITGA2, P2RY12, RBM8A, ANGPT2, CYB5R3, DNMT3A, ALDH1L1, OXT, GMPS, PSEN1, KLF4, POLE, CD34, SLC36A1, FTH1, TMEM70, HSP90AA1, RPL31, CCND2, CALR, DKC1, CPS1, PARN, TCHP, AR, A2M, FASTKD3, PRKDC, RPL11, RPS15A, RBP2, CHRD, ELAVL1, NDUFS2, SUFU, COG2, DCTN4, CDK1, RGS5, PLG, DMGDH, CD163, SP1, FANCD2, IRAK1, DBH, MSH2, APTX, SIRT4, EGLN3, SDHAF1, ACHE, HBA2, ALAS1, TJP1, TMPRSS2, E2F1, CYP2B6, STUB1, ANAPC15, HAMP, IRF8, SOX18, SELENOH, EIF4EBP1, TALDO1, FADS2, CYP2C19, IGFBP1, ALDOA, CD1D, ERCC3, PTHLH, ACACA, TOP3A, DVL3, SMARCB1, ACTB, OTUD5, SRC, MTHFD2L, VPS45, MSX1, TNFSF11, CD99L2, HGF, COQ8B, AKR1B1, ATP11C, EFL1, SLC5A6, CASP8, PIEZO1, CDA, ZUP1, HSPA5, HEXB, CNOT11, ITGAM, ADD1, LYRM4, FABP1, COX4I2, PANK2, OPA3, DNASE1, RPL10A, FZD6, BPGM, NT5C3A, DPP4, GMDS, MARS1, NES, LBR, PDGFB, TERT, AMN, MTOR, PHF6, XDH, PHGDH, IL1B, RPS24, MYH9, SULT1E1, AP2A1, CYP1A2, ABL1, NNMT, HPX, SULT1A1, MYOM2, CYB5A, XRCC4, CYP2C8, MTHFR, PDGFRB, CDKN2A, RAD54L, CD44, DKK1, PRMT1, RAD51D, PALB2, SMAD3, DACH1, RPS11, SSB, FABP4, PIEZO2, TYMS, BIRC5, FOS, VWF, PARP3, RECQL5, RRM2B, PGD, UNG, DYNLRB1, MARCKSL1, IFI27, NIF3L1, TOP1, HLTF, PKM, WNT4, AHCY, CHEK1, SIGLEC1, CKB, RAD51C, MTHFD1L, LPA, CA2, ISCA2, TAT, DTYMK, VHL, TERF1, ENTPD1, STXBP2, CD46, RPS28, TP53, CLCN7, CXCL10, IL6R, RAD18, CYCS, LRPPRC, BAK1, CD14, SRP54, FLVCR1, TNFRSF4, NUDT10, SMC3, HSPD1, APOE, TRIM33, ATXN10, COX5A, MAPT, CALM3, DARS2, RNF121, BHMT, RGL2, IMMT, BMP4, HDAC1, BMI1, RBP4, GHR, PEMT, BRAP, DYNC2I2, APOH, SHMT1, CAT, PSMD6, FGFR3, EIF2AK2, ARG2, SLC2A1, DNA2, CRIPT, CD200, ADAMTS13, KITLG, GNAS, CD24, ICMT, CHEK2, SOCS3, FLT1, GSTM1, POLL, AURKA, AGTR1, CYP1B1, IGF1, CLTC, SERPINA1, SELP, POLD1, CFTR, RPS27, DCLRE1B, DCLRE1C, ERV3-1, MBD1, AGK, DRD4, HSPA9, THBD, SLC19A1, CDKN2B, CDIN1, ASPG, CDK12, DNM2, NAAA, SLC39A14, ORM1, PARP1, ATG7, IDO1, SLC46A1, AXL, XRCC2, PEG10, SARDH, DPEP1, STAT2, GDF2, TRNT1, ITPK1, TRMU, ALPL, STX2, CTCF, RARS2, DLC1, FRA10AC1, IL1RN, FNBP4, UBIAD1, ZIC5, SMAD2, STN1, MKS1, NR1H2, MT-CYB, TCOF1, TINF2, IRF6, MYCN, YTHDF1, NDUFB8, SULT2A1, RPS6KB1, TXNRD1, TACSTD2, HMBS, RAD52, CELSR2, RECQL, CDAN1, CPLANE2, OXA1L, USP11, USF1, MPV17, KIF23, COPE, NRF1, RASIP1, BLVRA, LAMTOR1, BCL2L1, RHOA, UGT2B11, IL1RAP, CDKN3, TMEM185A, NOTCH1, SMARCAL1, TEK, ADH1B, DDX41, SERPING1, SERPINE1, DVL2, ZRSR2, MAPK3, FHIT, MT-ND4L, CRISPLD2, KIF5B, STAT1, HK1, HMOX1, FOLH1, KDM1A, PDGFRA, SLC35A2, CHD4, CD320, CEP70, IGFBP2, FBL, NOX4, ARID1A, CFHR5, PRMT2, FANCI, IGF2BP1, RNF4, HLA-G, SMUG1, SCARB1, NUAK2, SRP72, C1R, KRT20, CEBPA, LRP12, MTX1, RRM1, ABCC5, LGALS3, RPLP0, FOXO1, CSPG4, CYP26A1, CTH, TFRC, VDR, XPO5, FGF21, ANGPT1, DMD, ACE, RPA2, JUN, RFC1, ANO1, EWSR1, BCORL1, RAD21, DCK, DNASE2, RPL26, GASK1A, F8, LOX, GPT, G6PD, ATIC, RPS6, MDM4, KCNJ11, TULP3, FTL, AGO2, RMI1, BGLAP, MRE11, CXCR3, BAX, ASS1, SLC11A2, NDUFB11, PRMT5, DNMT1, TIA1, GPLD1, TGFBR1, HRAS, RAC1, RPL15, VDAC1, NRM, HEXA, CFHR3, ORM2, GNMT, GPC3, SOX9, VANGL1, ODC1, RET, DROSHA, RAN, GAPDH, BCHE, MAPK1, RPS17, MMP9, RPA1, TKT, EARS2, TSC2, HLA-C, SF3B1, EGR1, CYP2C9, ABCC10, FAAP100, CDH16, HOXB7, CHMP1A, IVD, PDSS1, ETV6, UBE2D2, DUT, RBBP8, MTHFD1, FAAP24, ATR, TGFB1, FUT2, ITPA, CCL2, PCBP2, CD59, EVPL, RNMT, DHCR7, CTLA4, MESP2, STX1A, RPS15, NADK2, PRICKLE3, TP53BP1, PPARG, MT1E, STK11, SC5D, HDAC3, CD7, MAP3K4, ID1, CELSR3, CDC45, GC, AOC1, PTPRJ, DHPS, RPS14, PSMB8, CCND3, STIM1, ADH1C, MRPS16, GGH, NQO1, IRF3, CTNNB1, ALDH2, PTK7, SERPINA7, KCNC3, GSR, WFS1, MME, BRD4, ID2, MAD2L2, IGFBP3, TNFRSF25, SAA2, DNMT3B, BSG, LUC7L, ARG1, XRCC1, FBP1, DDAH2, TRIM21, STEAP3, KMT2D, RPL35A, RPL3, QDPR, MLST8, NOP10, HP, RBX1, AFP, HLA-B, RPL10, DLK1, BECN1, BLM, HSPG2, SRSF1, EZH2, RPL5, UGT2B10, ANXA5, TXN, MMUT, IL3RA, CRP, PCSK9, SURF6, FIP1L1, LCN2, MT-ND2, RPS26, BCR, IGF2, UCN, SLC45A4, MB, GSS, ZCCHC8, AURKB, LPL, RARA, TFPT, EIF5B, NR1I3, YY1, GAST, NR3C2, TTPA, NHP2, ABCG2, H3-3B, STAG2, EIF2AK1, PACSIN2, DAXX, ERFE, UGT2B15, H2AC20, FKBP1A, CD58, TBP, PLOD1, H6PD, CCNB1, NDUFS4, SLX4, FAAP20, FANCF, CCL4, MFN1, PLCG1, ALPI, SERPINC1, DGUOK, SLCO2B1, SURF2, MIOX, FBH1, RAD51, TCIRG1, CD99, MYC, SHBG, CHKA, CTSD, TF, CDH13, MAPK14, CAV1, WRAP53, PPBP, TNFRSF11B, RALBP1, TOMM40, TLR4, NEIL3, SCRIB, DNM1L, VIM, FDXR, PRKCA, SMN1, SMO, APOA5, RPS7, PARD3, DDX11, VEGFA, ACO2, CDK4, NUMA1, SMARCA4, HFE, PROS1, PCYT1A, NDUFAF5, MYH14, ATRIP, PMS2, BIRC3, MED22, RECQL4, PSMA7, BRIP1, TYMP, HSPA4, IBA57, TPI1, ACP1, POLRMT, GPX1, FEN1, TOP2A, TTR, RPS19, SAA1, PTPRU, ACKR1, MT2A, RELA, SORD, UGT1A6, ASXL1, APEX1, ERCC1, IL33, PRDX1, ERCC2, SYP, TP73, LPIN2, ULK1, GPX7, XPO1, BRCA1, YAP1, LDB1, ITGAX, KRIT1, AHSG, SLCO2A1, DVL1, UGT1A1, TARDBP, IDO2, RASSF1, TKFC, NRG1, MT-ATP8, CYP2E1, PRKAB1, SRSF2, CEL, RPL7A, TNFAIP3, ZNF385B, CENPX, REN, CXCL6, MTERF1, UMPS, NEDD8, BARD1, CIC, BMP2, YARS2, COX4I1, TOPBP1, POU5F1, PRDX2, XRCC5, UGT1A4, SEPTIN9, TNIP1, HMGCR, PGF, EXO1, NECTIN2, KDM8, CD2, KEAP1, WNT11, RPL34, EXOSC10, RACGAP1, KIF21A, PGK1, ERO1B, CDK5, SNRNP70, KIF3A
